Paper: PMC12159145
Gene lists read by software from the paper's tables and supplementary files (Rummagene). Names were converted to human gene symbols, whatever the organism studied; row order is not kept.

Column: 41467_2025_59409_MOESM1_ESM.pdf-2-KRTAP10_4
Genes (51): TTN, ZNF91, LAMB3, SYNE1, PDE3B, KMT2D, AP3S1, TNRC18, PRUNE2, KIF21A, ANKRD36C, APOBR, FLG, ZNF417, GAGE2E, HHIPL2, RYR3, KMT2C, SPHKAP, FBN2, LILRB3, C2CD3, PCDH15, LRTM3, ITPR2, MACF1, ALMS1, MUC3A, OR2T34, FGFR3, C4A, FAT2, VWA5B2, HCAR3, SRCAP, PLEC, MEP1A, ZNF750, NBPF1, FRG2C, ZNF676, CENPB, DPY19L2, PIEZO1, ZNF99, MUC12, RP1, DSP, CUBN, FREM2, UBXN11

Column: 41467_2025_59409_MOESM3_ESM.xlsx-1_HPV_negative_SNSCC_characteri-Supplementary_Data_1_SNSCC_mutations_in_genes_of_interest_in_HPV-independent_samples_with_matched_normals; 41467_2025_59409_MOESM3_ESM.xlsx-1_HPV_negative_SNSCC_characteri-Unnamed_47; 41467_2025_59409_MOESM3_ESM.xlsx-1_HPV_negative_SNSCC_characteri-Unnamed_60; 41467_2025_59409_MOESM3_ESM.xlsx-1_HPV_negative_SNSCC_characteri-Unnamed_62
Genes (16): FLT4, MET, TP53, KMT2D, EGFR, FGFR3, FBXW7, ROS1, ATM, NOTCH2, NOTCH1, CDKN2A, SETD2, SYNE1, ARID2, ARID1B

Column: 41467_2025_59409_MOESM4_ESM.xlsx-1_HPV_negative_SNSCC_characteri-Supplementary_Data_2_Mutations_in_genes_of_interest_in_HPV-independent_SNSCC_samples_with_a_panel_of_normal_genomes; 41467_2025_59409_MOESM4_ESM.xlsx-1_HPV_negative_SNSCC_characteri-Unnamed_47; 41467_2025_59409_MOESM4_ESM.xlsx-1_HPV_negative_SNSCC_characteri-Unnamed_60; 41467_2025_59409_MOESM4_ESM.xlsx-1_HPV_negative_SNSCC_characteri-Unnamed_62
Genes (17): ANGPTL7, KMT2D, NOTCH2, ARID1B, FLT4, FBXW7, EGFR, FGFR3, CDKN2A, NOTCH1, ATM, SYNE1, ARID2, TP53, CCND1, ROS1, MET

Column: 41467_2025_59409_MOESM5_ESM.xlsx-2_HPV_positive_SNSCC_characteri-Supplementary_Data_3_Mutations_in_genes_of_interest_in_HPV-associated_SNSCC_samples_with_matched_normal_DNA; 41467_2025_59409_MOESM5_ESM.xlsx-2_HPV_positive_SNSCC_characteri-Unnamed_60; 41467_2025_59409_MOESM5_ESM.xlsx-2_HPV_positive_SNSCC_characteri-Unnamed_62
Genes (31): AJUBA, SMARCA4, SETD2, SYNE1, FLG, FGFR3, AP3S1, RP1, PIK3CA, ATM, KMT2D, FBXW7, UBXN11, OR2T34, MT-ND4, ARID1B, ARID2, MT-ND5, FGFR2, FAT1, MET, NOTCH2, APOBEC3B, KMT2C, KRTAP10-4, FLT4, ROS1, NBPF1, TTN, FAT2, ARID1A

Column: 41467_2025_59409_MOESM5_ESM.xlsx-2_HPV_positive_SNSCC_characteri-Unnamed_47
Genes (29): OR2T34, SETD2, KMT2C, FLG, ARID1B, TTN, ATM, ARID2, SYNE1, ROS1, FAT2, FLT4, KMT2D, FGFR3, SMARCA4, FGFR2, NBPF1, ARID1A, AP3S1, AJUBA, FBXW7, UBXN11, PIK3CA, APOBEC3B, NOTCH2, RP1, KRTAP10-4, FAT1, MET

Column: 41467_2025_59409_MOESM6_ESM.xlsx-2_HPV_positive_SNSCC_characteri-Supplementary_Data_4_Mutations_in_genes_of_interest_in_HPV-associated_SNSCC_samples_with_a_panel_of_normal_genomes; 41467_2025_59409_MOESM6_ESM.xlsx-2_HPV_positive_SNSCC_characteri-Unnamed_60; 41467_2025_59409_MOESM6_ESM.xlsx-2_HPV_positive_SNSCC_characteri-Unnamed_62
Genes (37): NOTCH2, TP53, FAT2, NOTCH1, MET, AJUBA, FGFR3, RP1, UBXN11, ROS1, SYNE1, FLG, ARID2, CCND1, FGFR2, FAT1, SETD2, NF1, ARID1B, PIK3CA, IGF1R, FLT4, TTN, KMT2D, ARID1A, SMARCA4, EGFR, NBPF1, CDKN2A, ATM, FBXW7, EPHA2, AP3S1, MT-ND4, KMT2C, KRTAP10-4, MT-ND5

Column: 41467_2025_59409_MOESM6_ESM.xlsx-2_HPV_positive_SNSCC_characteri-Unnamed_47
Genes (35): SETD2, CCND1, AP3S1, ROS1, FGFR3, FLG, MET, TP53, SYNE1, ARID2, PIK3CA, NBPF1, KMT2C, NOTCH1, FBXW7, NF1, AJUBA, ARID1A, FAT1, SMARCA4, IGF1R, ATM, ARID1B, KMT2D, FAT2, CDKN2A, EPHA2, NOTCH2, FGFR2, UBXN11, EGFR, RP1, FLT4, TTN, KRTAP10-4

Column: 41467_2025_59409_MOESM11_ESM.xlsx-Fig_1A-Gene
Genes (86): OLIG2, ELF4, LCK, CLIP1, ARHGEF12, MLLT1, TCF3, POT1, MET, LPP, MPL, LZTR1, NCOR2, AXIN2, RNF213, TPR, ITK, SFRP4, COL1A1, ZNF521, MECOM, SMAD3, NF1, WDCP, CD79A, IL2, MTOR, ROS1, RAD21, POLE, LATS2, CDKN2A, PREX2, UBR5, HNRNPA2B1, NOTCH2, NFKBIE, ATP2B3, MSH2, FAT4, COL2A1, KDM6A, EP300, SS18, SLC45A3, ATM, B2M, TP53, TGFBR2, KMT2A, NSD1, LRP1B, RAF1, NOTCH1, FGFR3, ASXL1, DNMT3A, TRIM24, ARID2, AFF3, ARID1B, EGFR, CACNA1D, EIF3E, BIRC3, FBXW7, PML, MYH9, IKBKB, RPL10, KRAS, HIP1, RANBP2, TCEA1, ATRX, TRRAP, KMT2D, FLT4, PLCG1, SETD2, ERBB2, AFDN, KAT6B, KIT, ERBB4, HIF1A

Column: 41467_2025_59409_MOESM11_ESM.xlsx-Fig_1B-Gene
Genes (45): ARHGEF12, ATM, TRIM24, MECOM, KMT2A, PML, TCF3, KMT2D, CLIP1, TPR, SS18, BIRC3, EP300, POLE, ASXL1, NOTCH2, LRP1B, TRRAP, MPL, TP53, KIT, NFKBIE, FAT4, RNF213, AFF3, NCOR2, POT1, SMAD3, ELF4, FGFR3, EIF3E, NOTCH1, ARID2, LZTR1, CDKN2A, AXIN2, AFDN, FLT4, IKBKB, COL2A1, PREX2, KAT6B, EGFR, ARID1B, MET

Column: 41467_2025_59409_MOESM11_ESM.xlsx-Fig_2A-Gene
Genes (105): RNF43, TNFRSF17, SETBP1, WWTR1, DDX5, MLLT10, CARD11, KMT2D, APOBEC3B, ERBB3, PTCH1, USP8, AMER1, PTPRT, RARA, CNTRL, NOTCH1, FANCE, RPN1, AFF1, PIK3R1, TRIM27, SMO, RUNX1, BRCA1, POLQ, MYB, KLF4, PLCG1, MN1, KDR, ALK, CSF3R, FBXW7, NOTCH2, GOLGA5, MLLT6, ARID2, NSD2, KDM6A, PER1, PTEN, KDM5A, EIF4A2, ATM, EXT2, RECQL4, LRIG3, NCOR1, MEN1, LIFR, ERBB2, NF1, ERCC4, FAT1, NRG1, FGFR2, MSH6, GNAS, BARD1, GATA3, PDGFRB, NSD1, ZMYM2, ARID1A, RNF213, SPEN, MET, CDK6, TPM3, TFG, HLA-A, ZNF384, LRP1B, CDK4, PTPN13, FAT4, PIK3CA, NCOR2, CASP8, FGFR3, SETD2, ABL1, BUB1B, EZR, TSC1, PAX7, PIM1, TET1, TNFAIP3, RAD51B, FLT4, SMARCA4, PDE4DIP, PPFIBP1, BRCA2, MPL, RAC1, AFDN, NUTM1, ROS1, ARID1B, FCRL4, KMT2C, SUFU

Column: 41467_2025_59409_MOESM11_ESM.xlsx-Fig_2B-Gene
Genes (73): USP8, PTPRT, TPM3, KMT2C, TET1, RECQL4, PDE4DIP, LRP1B, NSD1, ROS1, NSD2, TNFAIP3, ARID1B, FBXW7, PLCG1, ERCC4, ARID1A, FAT4, KMT2D, RAD51B, BUB1B, SUFU, FGFR2, KLF4, CASP8, RNF213, PTPN13, BRCA2, PER1, ZMYM2, ERBB2, PIK3R1, NOTCH2, SMO, PIK3CA, MET, FCRL4, NUTM1, TSC1, ARID2, SPEN, AFDN, KDR, EZR, KDM6A, EXT2, NRG1, SETD2, FAT1, SETBP1, PTCH1, ATM, BARD1, RNF43, PIM1, FLT4, CNTRL, POLQ, LRIG3, PAX7, FGFR3, PPFIBP1, NCOR2, MPL, ERBB3, ALK, MLLT10, AFF1, NOTCH1, AMER1, NF1, CSF3R, CDK6

Column: 41467_2025_59409_MOESM11_ESM.xlsx-Fig_6_HPV-_SNSCC-Sample_number_x_gene; 41467_2025_59409_MOESM11_ESM.xlsx-Fig_6_HPV_SNSCC-Sample_number_x_gene
Genes (61): CDK5, LRP1B, ARID2, NCOR2, KMT2D, KMT2A, PIK3CA, FAT1, FBXW7, YAP1, NOTCH2, E2F1, ARID1B, KRAS, TP63, KEAP1, CUL3, CCND1, CASP8, RNF213, FGFR1, SOX2, ERBB3, POLQ, TRAF3, AFDN, MYC, RB1, FAT2, NFE2L2, PTPN13, WWTR1, ATM, PTEN, CNTRL, ASXL1, SETD2, AFF3, ERBB2, SPEN, FADD, BIRC3, KMT2C, FAT4, B2M, FGFR3, CDK4, CDKN2A, CDK6, ARHGEF12, TP53, AXIN2, BRCA2, HRAS, ROS1, BUB1B, COL2A1, EGFR, NOTCH1, BIRC2, AJUBA

Column: 41467_2025_59409_MOESM11_ESM.xlsx-Fig_S2A-Gene
Genes (76): LAMA5, DPP6, FN1, MYCBP2, CROCC, RELN, CDKN2A, HCK, NOTCH1, HERC1, COL6A6, TP53, SYT17, POU6F2, MUC17, ABCA13, DNAH6, KALRN, NEO1, IL36R, LAMA2, SYNE1, SPEG, EVC, ZNF530, CSMD3, COL2A1, HECW1, ZNF311, UNC5D, MYO1B, LRRN4, CACNA1I, APPL1, CAD, ASCC2, PI4KA, SETD1B, EFCAB5, CHD7, BCLAF1, ADGRB2, ZNF804A, KRAS, FRY, FBXW7, MDN1, ADGRG6, LRTM3, DNAH2, ARVCF, MT-CYB, FAM20A, TMEM200A, TOPBP1, CDYL2, LRP1, IGSF9, AHNAK2, SMYD5, LRP4, PCDHGA11, MANEA, MUC5B, SPTB, ROS1, NBPF1, FAT4, HSPG2, C1orf198, ATP7B, COPA, SDK1, HCN1, PPM1H, PPP1R18

Column: 41467_2025_59409_MOESM11_ESM.xlsx-Fig_S2B-Gene
Genes (58): DNAH2, ATP7B, KALRN, SDK1, ABCA13, NOTCH1, ZNF311, ASCC2, MYCBP2, HECW1, FAT4, CAD, AHNAK2, ADGRG6, TP53, COL6A6, FAM20A, EFCAB5, PPP1R18, SPEG, SMYD5, ADGRB2, ZNF804A, HCN1, SYNE1, SPTB, SETD1B, CSMD3, HERC1, DPP6, TMEM200A, DNAH6, HCK, LAMA2, ARVCF, LRP4, LRP1, LRTM3, FN1, EVC, CROCC, CHD7, ZNF530, MUC17, CACNA1I, COL2A1, LRRN4, FRY, UNC5D, NBPF1, MDN1, HSPG2, NEO1, MUC5B, RELN, MYO1B, CDKN2A, LAMA5

Column: 41467_2025_59409_MOESM11_ESM.xlsx-Fig_S3A-Gene
Genes (54): ZNF676, C4A, LRTM3, NBPF1, ANKRD36C, ITPR2, FLG, ZNF99, DPY19L2, MACF1, KMT2D, LILRB3, HCAR3, HHIPL2, SPHKAP, SYNE1, PCDH15, KIF21A, DSP, ZNF91, KRTAP10-4, TTN, UBXN11, MUC12, APOBR, FAT2, AP3S1, MUC3A, CENPB, ZNF750, SRCAP, KMT2C, LAMB3, GAGE2E, PIEZO1, VWA5B2, MT-ND5, CUBN, ALMS1, FBN2, C2CD3, TNRC18, FRG2C, FREM2, RYR3, PRUNE2, PLEC, OR2T34, ZNF417, MEP1A, PDE3B, MT-ND4, RP1, FGFR3

Column: 41467_2025_59409_MOESM11_ESM.xlsx-Fig_S3B-Gene
Genes (45): KRTAP10-4, MT-ND4, TTN, ZNF91, FGFR3, FREM2, CUBN, MUC12, FLG, PDE3B, FAT2, PCDH15, SYNE1, HCAR3, FBN2, PLEC, RP1, CENPB, SPHKAP, MT-ND5, NBPF1, KIF21A, GAGE2E, LRTM3, C2CD3, ALMS1, ZNF750, VWA5B2, DSP, HHIPL2, RYR3, SRCAP, KMT2D, TNRC18, ITPR2, ZNF676, APOBR, ANKRD36C, PIEZO1, MACF1, UBXN11, KMT2C, ZNF99, PRUNE2, MUC3A

Column: 41467_2025_59409_MOESM11_ESM.xlsx-Fig_S12_HPV-_HNSCC_TCGA-track_name; 41467_2025_59409_MOESM11_ESM.xlsx-Fig_S13_HPV-_CESC_TCGA-track_name; 41467_2025_59409_MOESM11_ESM.xlsx-Fig_S13_HPV_CESC_TCGA-track_name
Genes (36): ERBB2, FGFR3, NOTCH1, ERBB3, YAP1, ATM, KMT2A, FAT1, PTPN13, HRAS, E2F1, KMT2C, CDK6, CDK4, BRCA2, SOX2, FBXW7, SETD2, TP63, FAT3, FAT4, CASP8, KMT2D, MYC, KRAS, EGFR, FAT2, CDKN2A, TP53, PIK3CA, RB1, PTEN, ROS1, WWTR1, CCND1, FGFR1

Column: 41467_2025_59409_MOESM11_ESM.xlsx-Fig_S12_HPV_HNSCC_TCGA-track_name
Genes (61): ERBB2, BUB1B, PTEN, FBXW7, ATM, FGFR1, CNTRL, AFF3, SETD2, CDK6, KMT2A, FAT2, KMT2C, HRAS, FAT1, KEAP1, B2M, SOX2, AXIN2, CUL3, CCND1, FGFR3, FAT3, BIRC2, FAT4, ARID1B, ERBB3, PTPN13, ROS1, CASP8, RNF213, AFDN, POLQ, CDK4, TRAF3, ARHGEF12, NFE2L2, CDKN2A, BRCA2, SPEN, TP63, TP53, KMT2D, KRAS, NCOR2, RB1, WWTR1, AJUBA, YAP1, E2F1, COL2A1, LRP1B, FADD, NOTCH1, BIRC3, EGFR, CDK5, ARID2, PIK3CA, MYC, ASXL1
